Paper: PMC7039988 (part 2 of 5)
Source: Rummagene, which extracts columns of genes from supplementary tables. Genes are given as human symbols even where the study used another organism, and not in the table's order.

Column: 41598_2020_60127_MOESM2_ESM.xlsx-Supplementary_Table_S1-KIRP
Caption: Supplementary Information 2
Genes (43): ATP1A1, BAG3, BHMT, CRYAB, CS, CUL3, DHFR, EFTUD2, FBP1, FIS1, FLOT2, G6PD, GDI2, GSTA1, GSTA2, HDAC1, HGF, HNRNPD, HSF1, HSPA8, HSPB1, HSPB8, HSPD1, HUWE1, IRS4, LBH, LGALS8, MAPKAPK5, MET, MME, MMGT1, MVP, MYC, NDUFB10, NUCLEOLIN, PRKD1, RPL21, RPL27, RPL37A, SIRT3, TMEM109, TRAPPC1, UNG

Column: 41598_2020_60127_MOESM2_ESM.xlsx-Supplementary_Table_S1-Unnamed_29
Caption: Supplementary Information 2
Genes (51): AKT1, BAG3, BAX, BCAP31, BCL2L1, BHMT, BIN1, CCND1, CRYAB, CTNNB1, DFFA, EIF4A2, EIF4G2, FBP1, FLOT2, GGA3, GRB2, GSTA1, GSTA4, HNRNPH2, HSP90AB1, HSPB1, HSPD1, IGBP1, ITGA3, MET, MVP, NDUFB11, PARP4, PGM2, PNPT1, PPM1A, PSMA3, RAB2A, RANBP9, RPL23, RPL36, RPS4X, RPS9, RPSA, S100A11, SF3A3, SNW1, SOCS1, SPIN1, TRAPPC12, TRAPPC2L, VDAC1, VEGFA, XRCC5, YWHAQ

Column: 41598_2020_60127_MOESM2_ESM.xlsx-Supplementary_Table_S1-LIHC
Caption: Supplementary Information 2
Genes (263): AAMP, AIFM1, AIP, AIRE, AKR1B10, AKT1, ALK, ANAPC5, ARF1, ASAP1, ASS1, ATP1B1, ATXN2, AURKB, BAG3, BCAP31, BMI1, BRAF, BRCA1, BSG, CALR, CANX, CDC37, CDC37L1, CDC5L, CDH1, CDK1, CDK7, CDK9, CHORDC1, CHST15, COPB1, COPS5, COX6B1, CRBN, CSNK2A1, CSNK2B, CTCF, CUL3, DAD1, DHFR, DNAJA1, DNAJB11, ECH1, ECI2, EDEM1, EDEM3, EDF1, EEF1A1, EGLN1, EIF4G1, EIF5A, EIF6, ENO1, EP300, ERG, ERLEC1, ERLIN2, FANCC, FAU, FBP1, FBXO33, FBXO6, FBXO7, FIS1, FKBP4, FKBP5, FN1, FTH1, FTL, FUS, G3BP1, GAPDH, GGA1, GGA3, GLUL, GNL3, GPI, GRB2, GSPT1, GSPT2, H1-2, H2AX, H2BC26, HDAC1, HDAC6, HERC2, HINT1, HNRNPA1, HNRNPD, HNRNPK, HNRNPR, HNRNPU, HSP90AB1, HSP90B1, HSPA5, HSPD1, IL32, ILF3, IRF1, ISG15, IVNS1ABP, LDLR, LIG4, LMAN1, MAEL, MAP3K5, MAP4, MAPK7, MCCC2, MDC1, MDM2, MECP2, METTL21A, MLLT3, MYBBP1A, MYD88, NANS, NDRG1, NDUFS3, NDUFS5, NF2, NFX1, NHERF1, NOP56, NPM1, NR3C1, NUCLEOLIN, NUDC, OS9, PA2G4, PABPC1, PAG1, PAIP1, PAIP2, PAN3, PCBP1, PCBP2, PCNA, PDCD4, PDIA3, PDIA4, PHLPP1, PLD2, POMP, PPIB, PPID, PPP5C, PRDX1, PRDX2, PRDX5, PSMA1, PSMA4, PSMA5, PSMB1, PSMB2, PSMB4, PSMB7, PSMB8, PSMC2, PSMC3, PSMG2, PTGES3, RBM8A, RPL10, RPL10A, RPL10L, RPL11, RPL12, RPL13, RPL13A, RPL14, RPL17, RPL18, RPL18A, RPL19, RPL21, RPL23, RPL23A, RPL24, RPL26L1, RPL27, RPL27A, RPL28, RPL30, RPL31, RPL32, RPL35, RPL36, RPL37A, RPL4, RPL5, RPL8, RPLP0, RPLP2, RPN1, RPN2, RPS13, RPS14, RPS15, RPS15A, RPS16, RPS17, RPS18, RPS20, RPS21, RPS23, RPS25, RPS27A, RPS28, RPS29, RPS3, RPS3A, RPS4X, RPS5, RPS6, RPS6KA1, RPS7, RPS9, RPSA, SART1, SIL1, SIRT3, SLC16A1, SNW1, SPP1, SREK1, SRSF9, STAU1, STIP1, STK33, SURF2, SYNCRIP, TAP1, TARDBP, TKT, TMEM258, TNRC6A, TOB1, TOR1A, TPI1, TRAP1, TRIM21, TRIM8, TSG101, TTC4, TUFM, UBA52, UBL4A, UBQLN4, UBXN4, UCHL5, UQCRQ, USP10, USP50, VAPB, VCP, WWOX, YES1, YWHAB, YWHAE, YWHAG, ZFP36

Column: 41598_2020_60127_MOESM2_ESM.xlsx-Supplementary_Table_S1-Unnamed_36
Caption: Supplementary Information 2
Genes (201): ABCC2, ACACA, ACTG1, AGXT, AKT1, AMFR, ARF1, ASS1, ATXN1, BAG6, BCAP29, BCAP31, BCL2L1, BIN1, BIRC2, BRCA1, BSG, BTRC, CACYBP, CALR, CANX, CASP8, CAT, CCNB1, CCNDBP1, CDC34, CHRM3, CTNNB1, CTR9, DDB1, DDOST, DNAJC10, ECH1, EED, EEF1A1, EEF1G, EIF2AK3, EIF6, ENO1, ERN1, FAU, FBL, FBP1, FTH1, GAPDH, GLUL, GNAI2, GNL3, GSTO1, H1-0, H1-2, HDAC1, HDAC6, HGH1, HNRNPA1, HNRNPA3, HNRNPU, HSF1, HSP90AB1, HSP90B1, HSPA1A, HSPA5, HSPD1, ISG15, KEAP1, KPNA7, LEO1, MAP4, MCL1, MDM2, MTOR, MYB, MYBBP1A, NCOA4, NDRG2, NDUFB11, NDUFB7, NDUFS3, NDUFS6, NHERF1, NOP2, NOP56, NPM1, NUCLEOLIN, P4HB, PABPC1, PARK7, PARP1, PAWR, PCBP1, PCBP2, PDCD4, PDIA3, PDIA6, PEX5, PLD1, POU2F1, PRDX1, PRDX2, PRDX4, PRDX6, PRKCD, PRKDC, PRPF19, PSMA2, PSMA3, PSMA6, PSMB4, PSMB6, PSMB9, PSMC5, PSMD1, PSMD12, PSMD13, PSMD14, PSMD2, PSMD3, PSMD6, PSMD7, RBM39, RING1, RPA2, RPL10, RPL10A, RPL11, RPL12, RPL13, RPL13A, RPL14, RPL17, RPL18, RPL18A, RPL19, RPL23, RPL23A, RPL24, RPL26, RPL26L1, RPL27, RPL27A, RPL28, RPL29, RPL30, RPL31, RPL32, RPL35, RPL36, RPL37A, RPL4, RPL5, RPL8, RPLP0, RPLP2, RPN2, RPS10, RPS13, RPS14, RPS15A, RPS16, RPS17, RPS18, RPS20, RPS21, RPS23, RPS25, RPS28, RPS3, RPS3A, RPS4X, RPS5, RPS6, RPS7, RPS9, RPSA, RUVBL1, SET, SIAH1, SLC25A5, SOD1, SPP1, SQSTM1, SRRM2, STIP1, STUB1, TAPBP, TBP, TOMM34, TPI1, TRAPPC2, TUBA1A, TXN, UBE3A, UBQLN4, UQCRB, UQCRC2, UQCRFS1, UQCRQ, VCP, WDR12, YBX1, YWHAZ

Column: 41598_2020_60127_MOESM2_ESM.xlsx-Supplementary_Table_S1-LUAD
Caption: Supplementary Information 2
Genes (465): ABL1, ABL2, ACTR3, AHNAK, AIRE, AKAP13, AKT1, ALK, ANKRD13D, ANKZF1, ANP32B, ANXA5, APC, APEX1, APH1A, ARAF, ARHGEF11, ARPC1B, ASPSCR1, ATP6AP2, ATXN3, AURKA, BAD, BAG1, BAG3, BANF1, BARD1, BCAR1, BRAF, BTRC, CALR, CAPN1, CAPZA2, CAPZB, CBLL1, CBX1, CCNA2, CCNB1, CCT3, CCT6A, CCT6B, CCT7, CD2AP, CDC20, CDC25C, CDC27, CDC42, CDC5L, CDH1, CDH3, CDH5, CDK1, CDK16, CDK2, CDK5, CDKN1C, CDKN2A, CDR2, CDT1, CENPA, CGN, CHAF1A, CHD3, CHM, CHML, COPG1, COPG2, COPS5, COPZ2, CREBBP, CSE1L, CSNK2A1, CTCF, CTNNA1, CUL2, CUL3, CUL7, DBN1, DDX21, DDX23, DERL2, DHFR, DHX58, DHX9, DLD, DNAJB4, DOT1L, DSG2, EBNA1BP2, EEF1G, EIF2AK2, EIF3B, EIF3F, EIF3G, EIF3I, EIF3L, EIF3M, EIF4A3, EIF4G1, EIF6, ELAVL1, ELF4, EMD, ENO1, EP400, ERH, ERLEC1, EWSR1, EXOSC2, EZR, FAF1, FAF2, FAM53C, FANCD2, FANCL, FBXO6, FBXO7, FCHSD2, FEN1, FLOT1, FOXRED2, FURIN, FUS, G3BP1, GADD45B, GANAB, GAPDH, GCH1, GDI1, GDI2, GEMIN5, GGH, GNAS, GTPBP4, H1-2, H2AX, H2AZ1, H2BC12, H3C1, H3C14, H3C6, HDAC1, HDAC10, HDAC2, HDAC4, HDAC5, HDAC6, HDGF, HINT1, HJURP, HMG20B, HMGA1, HMGN1, HNRNPA1, HNRNPD, HNRNPF, HNRNPH1, HNRNPR, HNRNPU, HSPA5, HSPD1, HSPE1, HTRA2, HUWE1, IGBP1, ILF2, ILF3, INSIG2, IQGAP1, IRF1, IRF2, IRF7, IRS4, ISG15, ITCH, ITGA3, JUP, KCTD13, KEAP1, KIAA0930, KIF23, KLF5, KLF6, KMT2A, LAPTM4B, LCOR, LDHA, LGALS3, LGALS3BP, LGALS8, LIG4, LMNA, LSM2, LUC7L2, MAGED2, MAP3K2, MAP3K4, MAP3K5, MAPKAPK2, MARCKSL1, MDM2, MDM4, MEN1, MKNK1, MMP14, MORF4L1, MORF4L2, MRPL2, MRPL22, MRPL44, MRPS7, MSN, MUC1, MX1, MYB, MYC, NAP1L4, NCAPH, NDRG1, NEDD1, NEDD4L, NF1, NF2, NFE2L2, NFKBIA, NGLY1, NONO, NOP56, NPC2, NPM1, NPM3, NQO1, NR2C1, NR3C1, NR4A1, NSD1, NSFL1C, NSUN2, NUCLEOLIN, OAS3, OS9, OTUD7B, P4HB, PA2G4, PAK1, PALB2, PARK7, PARPBP, PAX3, PAXIP1, PCNA, PDCL3, PDIA3, PDIA4, PFDN1, PFDN2, PFDN6, PGK1, PHB2, PHF12, PIDD1, PKM, PKN1, PKP4, PLAA, PLEC, PMS2, POC1A, POLA1, POLB, POLD1, POLD2, POLD3, POLH, POMP, POU5F1, PPIA, PPP1R15A, PPP2CA, PPP2CB, PPP4C, PRDX1, PRDX2, PRDX4, PRDX5, PRKACA, PRKDC, PRMT6, PRPF19, PRPF31, PRPF6, PSENEN, PSIP1, PSMA1, PSMA2, PSMA4, PSMA5, PSMA6, PSMA7, PSMB1, PSMB2, PSMB3, PSMB6, PSMB7, PSMB8, PSMC1, PSMC2, PSMC6, PSPC1, PTGDS, PTMA, PTOV1, PTPN11, PTPN3, RAB1A, RAB1B, RAB25, RACGAP1, RAD18, RAD21, RAD23B, RAD50, RAF1, RASSF2, RASSF5, REM1, REV1, RFC1, RFC3, RFC5, RGCC, RIC8B, RNF181, RNF31, RNF43, RPA2, RPAP3, RPL10, RPL10A, RPL11, RPL18A, RPL19, RPL21, RPL23, RPL24, RPL27A, RPL28, RPL31, RPL34, RPL37A, RPL6, RPL8, RPN1, RPS15A, RPS23, RPS4X, RPTOR, RRP1B, RRS1, S100A10, S100A14, S100P, SAMD4B, SENP3, SENP7, SERPINA1, SERPINB5, SERTAD2, SET, SETBP1, SETDB1, SF3A2, SF3B1, SF3B3, SIK3, SIRT3, SIRT6, SKP2, SMAD7, SMARCAD1, SMARCB1, SMARCD1, SMN1, SNRNP70, SNRPA1, SNRPD1, SNRPD2, SNRPG, SP1, SQSTM1, SSB, STAU1, STRN, STRN3, STT3B, STUB1, SUMO2, SVIP, SYNC, SYNCRIP, SYVN1, TARDBP, TDG, TFAP4, THUMPD3, TKT, TMED10, TMED2, TMED3, TMED9, TNFAIP3, TOMM20, TOMM40, TOP1, TP53, TP63, TRIM25, TRIM28, TSSC4, TUBA1B, TUBG1, TUFM, TXN, TXNIP, TXNRD1, U2AF2, UBC, UBE2N, UBE4B, UBXN2A, UBXN6, UBXN7, UBXN8, UCHL5, UNC93B1, URI1, USP1, USP10, USP13, VAPA, VCP, VCPKMT, VDAC1, VIM, WAC, WRN, XPNPEP3, XRCC1, YAE1, YAP1, YBX1, YOD1, YWHAB, YWHAE, YWHAG, YWHAQ, YWHAZ, YY1, ZBTB1, ZFAND2B, ZFP36, ZFR, ZNF382, ZNF668, ZNF689

Column: 41598_2020_60127_MOESM2_ESM.xlsx-Supplementary_Table_S1-Unnamed_43
Caption: Supplementary Information 2
Genes (422): ABL1, ACTL6A, ACTR3B, AHNAK, AKT1, ALDOA, ALYREF, ANP32A, ANP32B, APBB1, APEX1, APH1A, ARAF, ARFGEF1, ARHGDIA, ARPC1B, ARPC2, ARPC5, ARPC5L, ATM, ATP6AP1, ATXN1, AURKB, AXIN1, BAIAP2, BANF1, BARD1, BCL2L1, BCL2L11, BRD8, BSG, BTRC, C1QBP, CALU, CAPZB, CARD11, CBX5, CBX7, CCT2, CCT3, CCT5, CCT7, CCT8, CD9, CDC5L, CDH1, CDK1, CDK11B, CDK2, CDK5, CDKN1A, CDKN2A, CEBPB, CFL1, CHTOP, CLASP1, COL1A1, COPG1, CRTC2, CTNNB1, CTR9, CUL1, CUL2, DAXX, DCTN2, DDIT4, DDX21, DDX24, DDX3X, DDX5, DERL1, DERL2, DFFA, DHDDS, DNM1L, E2F1, EBNA1BP2, ECE1, ECHS1, EDC3, EED, EEF1A1, EGLN1, EIF2S2, EIF3C, EIF3E, EIF3I, EIF3L, EIF4E, EIF4G1, EIF4H, EIF6, EMD, ENO1, EP300, EPC2, ERC1, ERLIN2, EXOSC10, EZR, FBXW8, FES, FLOT1, GADD45B, GADD45GIP1, GANAB, GAPDH, GBF1, GDI2, GNAS, GOLGA5, GRB2, GTF2I, GTPBP4, H1-0, H1-10, H1-2, H2BC21, H3C1, H4C1, HDAC1, HDAC2, HDAC3, HDAC4, HDAC5, HDGF, HERC2, HIRA, HMGA1, HNRNPA1, HNRNPA2B1, HNRNPAB, HNRNPD, HNRNPF, HNRNPK, HNRNPM, HNRNPUL1, HP1BP3, HSP90AB1, HSP90B1, HSPA5, HSPB1, HSPD1, HTT, IFIT1, IGF1R, IGF2BP3, ILF2, ILF3, IRS2, IRS4, ISG15, ITGA3, ITGAV, JUN, JUP, KAT5, KAT7, KDELR1, KIAA1549, KIF5B, KLC4, KLF5, KLF6, KPNA1, KPNA7, KPNB1, KRT18, LARP1, LDHA, LDHB, LEO1, LGALS3, LIG1, LIMK1, LONP2, LSM6, LUC7L2, MAGED2, MAP2K7, MAP3K5, MCM5, MDM2, MMP14, MMP3, MORF4L2, MRPL24, MSH6, MSN, MTA2, MYBBP1A, MYO6, NAP1L1, NAP1L4, NCBP1, NCSTN, NEDD4, NONO, NOP56, NPC2, NPLOC4, NPM1, NQO1, NR3C1, NUCLEOLIN, NXF1, OPTN, OS9, OSBPL3, OTULIN, P4HB, PABPC1, PACS1, PAF1, PAK4, PARK7, PARP1, PCBP1, PCNA, PDCD4, PDIA3, PDIA6, PFDN2, PGK1, PHB1, PHB2, PLCG1, PLXNB2, POLB, POU2F1, PPIA, PPM1B, PPP1R15A, PPP2CA, PPP4C, PRDX1, PRDX2, PRDX4, PRDX6, PRKCI, PRKCSH, PRKDC, PRPF19, PSMA1, PSMA2, PSMA3, PSMA4, PSMA5, PSMA6, PSMA7, PSMB2, PSMB3, PSMB8, PSMC1, PSMC2, PSMC3, PSMC4, PSMC5, PSMC6, PSMD1, PSMD12, PSMD13, PSMD14, PSMD2, PSMD3, PSMD4, PSMD5, PSMD6, PSMD7, PSMD8, PSME1, PSME3, PSME4, PSMG2, PTBP1, PTGDS, PTMA, PUF60, RAB11A, RAB11FIP2, RAB1A, RAB5A, RAB7A, RAB9A, RABAC1, RB1, RBBP7, RBBP8, RBM39, RELA, RFC2, RFC4, RMDN3, RPA1, RPL10A, RPL11, RPL12, RPL13, RPL14, RPL18, RPL18A, RPL19, RPL23, RPL24, RPL27, RPL28, RPL3, RPL30, RPL31, RPL36, RPL37A, RPL5, RPL6, RPL8, RPLP0, RPLP2, RPN1, RPN2, RPS12, RPS14, RPS15, RPS15A, RPS16, RPS20, RPS23, RPS25, RPS28, RPS3, RPS3A, RPS4X, RPS5, RPS6, RPS7, RPSA, RRAS, RRS1, RSL1D1, RUSC2, RUVBL1, S100A11, S100A16, S100P, SEL1L, SERPINA1, SET, SF3A3, SFPQ, SIN3B, SKP1, SLC12A2, SMARCA4, SNRNP200, SNRPD2, SNRPD3, SNW1, SON, SORBS1, SP1, SPTBN1, SRSF1, STUB1, SURF4, SYVN1, TAF1A, TAPBP, THAP7, TIMP2, TJP2, TMED10, TMED2, TMED3, TMED4, TMED9, TMPO, TNFRSF21, TOMM20, TOMM22, TP53, TPI1, TRA2B, TRAF2, TRAIP, TREX1, TRIM28, TRIM5, TRMT112, TSN, TUBA1A, TUBB, TUFM, TXNIP, U2AF2, UBC, UBE2D1, UBE2D2, UBE2D3, UBE2E1, UBE2I, UBQLN1, UFM1, UQCRH, URI1, USP7, UXT, VBP1, VCL, VCP, VDAC2, VIM, VMA22, WDR12, XPO1, XRCC1, XRCC6, YAP1, YBX1, YWHAE, YWHAG, YWHAQ, YWHAZ, ZC3HAV1, ZNF622

Column: 41598_2020_60127_MOESM2_ESM.xlsx-Supplementary_Table_S1-LUSC
Caption: Supplementary Information 2
Genes (729): ABL1, ACTR2, ACTR3, ACTR3B, ADRM1, AHCY, AIMP2, AIRE, AKAP13, AKT1, ALDOA, ALK, ALYREF, ANAPC11, ANKRD13D, ANKZF1, ANP32B, ANXA5, APBB1, APBB3, APC, APEX1, APH1A, APLF, ARAF, ARCN1, ARHGEF11, ARPC1A, ARPC1B, ARPC2, ARPC5L, ASPSCR1, ATF3, ATM, ATP1A1, ATP6AP2, ATXN3, AUP1, AURKA, BAD, BAG1, BAG3, BAG4, BANF1, BAP1, BARD1, BAX, BCAR1, BCAS2, BRAF, BTRC, BUB3, BUD31, CALR, CANX, CAPN1, CAPZA2, CBLL1, CBR3, CBX1, CBX3, CCDC8, CCDC97, CCNA2, CCNB1, CCND1, CCT2, CCT3, CCT5, CCT6A, CCT6B, CCT7, CCT8, CD74, CDC20, CDC25C, CDC27, CDC42, CDC5L, CDC6, CDH1, CDH3, CDH5, CDK1, CDK16, CDK2, CDK4, CDK5, CDK5RAP2, CDK9, CDKN1A, CDKN1C, CDKN2A, CDR2, CDT1, CEP68, CGN, CHAF1A, CHD1L, CHD3, CHEK2, CHM, CHML, CKS2, CLOCK, CLTA, CLTB, COIL, COPA, COPB2, COPE, COPG1, COPG2, COPS2, COPS5, COPZ2, COX4I1, COX5A, COX6B1, CREBBP, CSDE1, CSE1L, CSNK2A1, CTNNA1, CTNNB1, CTNNBL1, CTTN, CUL2, CUL3, CUL7, CYC1, CYLD, DBN1, DCAF11, DDX23, DDX39B, DDX3X, DERL1, DERL2, DHFR, DHX58, DHX9, DIMT1, DLD, DLST, DSG2, EBNA1BP2, EEF1A1, EEF1G, EFTUD2, EHF, EIF2AK2, EIF2AK3, EIF2S1, EIF3A, EIF3B, EIF3C, EIF3D, EIF3E, EIF3F, EIF3G, EIF3H, EIF3I, EIF3L, EIF3M, EIF4A3, EIF4B, EIF4EBP1, EIF4G1, EIF5A, EIF6, ELAVL1, EMD, ENO1, EP300, EP400, ERH, ERLEC1, EWSR1, EXOSC2, EZR, F11R, FAF1, FAF2, FAM53C, FANCD2, FANCL, FBXO6, FBXO7, FCHSD2, FEN1, FKBP8, FLCN, FLOT2, FN1, FOS, FOXRED2, FSCN1, FURIN, FUS, G3BP1, G6PD, GADD45B, GANAB, GAPDH, GAS2L1, GCH1, GDI1, GDI2, GEMIN2, GEMIN5, GGH, GNA11, GOLGB1, GPI, GRB2, GTPBP4, H1-2, H2AX, H2AZ1, H2BC12, H3C1, H3C14, H3C6, H4C1, HDAC1, HDAC10, HDAC2, HDAC3, HDAC4, HDAC5, HDAC6, HDAC9, HDGF, HERPUD1, HMG20B, HMGA1, HMGN1, HNRNPA1, HNRNPA2B1, HNRNPA3, HNRNPC, HNRNPD, HNRNPK, HNRNPR, HNRNPU, HNRNPUL1, HOXB7, HSD17B10, HSPA1B, HSPA5, HSPB1, HSPD1, HSPE1, HTRA2, HUWE1, IGBP1, IGF2BP3, IKBKG, ILF2, ILF3, INSIG2, INTS6, IQGAP1, IRAK1, IRF1, IRF2, IRF7, IRS4, ISG15, ISY1, ITCH, IVNS1ABP, JKAMP, JUN, JUP, KAT2A, KCTD13, KEAP1, KHSRP, KIAA0930, KIF23, KLF5, KLF6, KMT2A, KNSTRN, KPNA1, KPNA2, KPNB1, KRT17, LAPTM4B, LCOR, LDHA, LGALS3, LGALS3BP, LIG3, LIG4, LMAN1, LMNA, LPCAT1, LSM2, LUC7L2, MACROD1, MAD1L1, MAFG, MAGED2, MAP3K2, MAP3K4, MAP3K5, MAPK3, MAPK7, MAPKAPK2, MAPRE1, MCM7, MCM9, MCMBP, MDC1, MDH2, MDM2, MDM4, MEN1, MEPCE, MIF, MKNK1, MKNK2, MLF2, MLH1, MMGT1, MMP14, MORF4L1, MORF4L2, MRPL2, MRPL22, MRPL28, MRPL3, MRPL37, MRPL39, MRPL4, MRPL41, MRPL42, MRPL44, MRPL50, MRPL9, MRPS7, MTA2, MUC1, MX1, MYB, MYC, NAP1L4, NAV1, NCAPH, NCOA6, NCOR2, NDRG1, NDUFAF1, NDUFB11, NDUFB8, NDUFS3, NDUFS4, NDUFS5, NDUFS6, NEDD1, NEDD4, NEDD4L, NF1, NF2, NFE2L1, NFE2L2, NFKBIA, NGLY1, NHERF1, NIPSNAP3A, NONO, NOP56, NOP58, NPC2, NPM1, NPM3, NQO1, NR2C1, NR3C1, NR4A1, NSFL1C, NUCLEOLIN, NUP153, NUP50, OAS3, OFD1, ORC3, ORC4, OS9, OTUD7B, P4HA2, P4HB, PA2G4, PAAF1, PALB2, PARK7, PARP1, PARPBP, PAX3, PAXIP1, PCNA, PDCD4, PDCL3, PDIA4, PEX14, PFDN1, PFDN2, PFDN5, PFDN6, PFN2, PGK1, PHB2, PHF12, PIDD1, PKM, PKN1, PKP3, PKP4, PLAA, PLD2, PLEC, PLRG1, PML, PMS2, POC1A, POLA1, POLB, POLD1, POLD2, POLD3, POLH, POMP, POU2F1, POU5F1, PPIA, PPIB, PPP1CB, PPP1R10, PPP1R11, PPP1R13B, PPP1R15A, PPP2CA, PPP2CB, PPP4C, PPT1, PRDX1, PRDX2, PRDX4, PRDX5, PRKACA, PRKCD, PRKDC, PRMT6, PRPF19, PRPF31, PRPF6, PRPF8, PSENEN, PSIP1, PSMA1, PSMA2, PSMA3, PSMA4, PSMA5, PSMA6, PSMA7, PSMB1, PSMB2, PSMB3, PSMB6, PSMB7, PSMB8, PSMC1, PSMC2, PSMC3, PSMC4, PSMC5, PSMC6, PSMD1, PSMD10, PSMD12, PSMD13, PSMD14, PSMD2, PSMD3, PSMD4, PSMD5, PSMD6, PSMD7, PSMD8, PSMG2, PSPC1, PTGDS, PTMA, PTPN11, PTPN3, PTPRF, PUF60, RAB1A, RAB1B, RAB25, RABIF, RACGAP1, RAD18, RAD21, RAD23A, RAD23B, RAD50, RAF1, RALY, RASSF2, RBM10, RBM15, RBM5, RCC2, RECQL, REM1, REV1, RFC1, RFC3, RFC5, RGCC, RNF111, RNF187, RNF19A, RNF31, RNF43, RPA3, RPAP3, RPL10, RPL10A, RPL10L, RPL11, RPL12, RPL13, RPL14, RPL18, RPL18A, RPL21, RPL24, RPL28, RPL30, RPL34, RPL37A, RPL6, RPL8, RPN1, RPS15A, RPS16, RPS17, RPS20, RPS25, RPS29, RPS3, RPS3A, RPS4X, RPS5, RPS6, RPS9, RPTOR, RRP1B, S100A14, SAMD4B, SART3, SCD, SEC61B, SEL1L, SENP3, SENP7, SERPINA1, SERTAD2, SET, SETBP1, SETDB1, SF3A1, SF3A2, SF3A3, SF3B1, SF3B2, SF3B3, SF3B4, SF3B6, SGK1, SGTA, SIK3, SIMC1, SIRT3, SIRT6, SKP2, SLBP, SLX4, SMAD3, SMAD7, SMARCAD1, SMARCB1, SMARCD1, SMN1, SMN2, SNRNP70, SNRPA1, SNRPB, SNRPC, SNRPD1, SNRPD2, SNRPG, SNW1, SOX4, SRPK1, SRRM1, SSB, STAU1, STIP1, STRAP, STRN, STRN3, STUB1, SUCO, SUMO2, SVIP, SYNC, SYNCRIP, SYVN1, TAF10, TARDBP, TDG, TERF2, TFAP4, TFRC, THOC2, THOC3, THOC7, THUMPD3, TJP1, TKT, TMED10, TMED2, TMED3, TMED9, TNFAIP3, TOMM20, TOMM34, TOMM40, TOP1, TOX4, TP53, TP53BP1, TP63, TPI1, TRAF4, TRAM1, TRAPPC1, TRIM25, TRIM28, TRIM29, TRIM35, TSC22D3, TSG101, TSSC4, TUBA1A, TUBA1B, TUBA1C, TUBB, TUBG1, TUFM, TXN, TXNIP, TXNL1, TXNRD1, U2AF1, U2AF2, UBA1, UBC, UBE2C, UBE2E3, UBE4B, UBLCP1, UBQLN1, UBQLN2, UBQLN4, UBTD2, UBXN1, UBXN2A, UBXN4, UBXN6, UBXN7, UBXN8, UCHL5, UIMC1, UMPS, UQCRC2, URI1, USP1, USP10, USP13, USP14, USP25, USP28, VAPA, VCP, VCPKMT, VDAC1, VIM, WAC, WDR1, WDR83, WRN, WWP1, XPNPEP3, XRCC1, XRCC5, YAE1, YAP1, YBX1, YOD1, YWHAB, YWHAE, YWHAG, YWHAQ, YWHAZ, ZBTB1, ZFAND2B, ZFP36, ZFR, ZNF382, ZNF689, ZNRD2

Column: 41598_2020_60127_MOESM2_ESM.xlsx-Supplementary_Table_S1-Unnamed_50
Caption: Supplementary Information 2
Genes (633): ABL1, ACTL6A, ACTR3, ACTR3B, ADRM1, AKAP9, AKT1, ALDOA, ALYREF, AMFR, ANAPC2, ANKRD40, ANP32A, ANP32B, ANXA2, APBB1, APC, APEX1, APH1A, APLP2, APRT, ARAF, ARFGEF1, ARHGDIA, ARPC1A, ARPC2, ARPC5, ATF4, ATM, ATP6AP1, ATXN1, AUP1, AURKB, BAG3, BAG6, BAIAP2, BANF1, BARD1, BAZ1A, BCAP31, BCL2L1, BCL2L11, BMPR1A, BRD7, BRD8, BSG, BTRC, C1orf50, CALU, CANX, CASK, CBR1, CBX5, CBX7, CCDC85B, CCNA2, CCNB1, CCT2, CCT3, CCT5, CCT6A, CCT6B, CCT7, CCT8, CDC34, CDC5L, CDC7, CDH1, CDK1, CDK11B, CDK2, CDK5, CDK7, CDKN1A, CDKN1B, CDKN2A, CEBPB, CEP55, CEP70, CHAF1A, CHD3, CHTOP, CIAO2B, CITED2, CLASP1, CLTA, COL1A1, COPB1, COPG1, COPS5, CORO1C, COX5A, CREBBP, CRTC2, CSTF2, CTNNB1, CTR9, CUL1, CUL2, CUL3, DAXX, DCTN2, DDIT4, DDX27, DDX5, DDX56, DERL1, DERL2, DFFA, DHDDS, DNAJB1, DNAJB4, DNAJB6, DNM1L, DSG2, E2F1, EBNA1BP2, ECE1, ECHS1, EDC3, EED, EEF1A1, EEF2, EGLN1, EIF2S2, EIF2S3, EIF3A, EIF3C, EIF3D, EIF3E, EIF3F, EIF3G, EIF3H, EIF3I, EIF3K, EIF3L, EIF3M, EIF4A2, EIF4B, EIF4E, EIF4EBP1, EIF4G1, EIF5A, EIF6, EMD, EME1, ENO1, EP300, EPC2, ERC1, ERLIN2, EWSR1, EXOC7, EXOSC10, EZR, F11R, FBXO7, FBXW7, FBXW8, FES, FLOT2, FN1, FTSJ3, FUS, G6PD, GADD45B, GADD45GIP1, GANAB, GAPDH, GBF1, GCC1, GDI2, GEMIN6, GNAS, GOLGA5, GPRC5A, GRB2, GTF2F1, GTF2I, GTF3C5, H1-0, H1-10, H1-2, H2BC21, H3C1, HARS1, HDAC1, HDAC2, HDAC3, HDAC4, HDAC5, HDAC6, HDGF, HFE, HIRA, HMGA1, HNRNPA1, HNRNPA2B1, HNRNPA3, HNRNPAB, HNRNPC, HNRNPH1, HNRNPK, HNRNPU, HNRNPUL1, HSD17B10, HSP90AB1, HSP90B1, HSPA1B, HSPA5, HSPA6, HSPB1, HSPD1, HSPE1, HTT, HUWE1, IFIT1, IGF1R, IGF2BP3, ILF2, ILF3, IRS2, ISG15, ITGAV, JUN, JUNB, JUP, KAT5, KAT7, KDELR1, KEAP1, KIAA1549, KIF5B, KLC4, KLF5, KLF6, KPNA1, KPNA2, KPNA3, KPNA4, KPNA7, KPNB1, KRT17, KRT18, LARP1, LARS1, LDHA, LDHB, LEO1, LGALS3, LIG1, LIG4, LIMK1, LMNA, LONP2, LSM6, LUC7L2, LZTS2, MAD2L2, MAP2K7, MAP3K5, MAPK1, MAPRE1, MBIP, MCL1, MCM5, MCM7, MDM2, MIF, MLF2, MMP14, MMP3, MORF4L2, MRPL10, MRPL12, MRPL24, MRPL3, MRPL37, MRPL51, MSH6, MTA2, MTOR, MTUS2, MYBBP1A, MYO6, NAA15, NAA50, NCBP1, NCOR2, NCSTN, NDUFA12, NDUFA2, NDUFA7, NDUFA9, NDUFB10, NDUFB11, NDUFB4, NDUFS3, NDUFS4, NDUFS6, NDUFV2, NDUFV3, NEDD4, NFE2L1, NFE2L2, NFKB2, NHERF1, NME1, NONO, NPC2, NPLOC4, NPM1, NQO1, NR3C1, NUCLEOLIN, NXF1, OPTN, ORC2, OS9, OSBPL3, OTULIN, P4HB, PABPC1, PAF1, PAK4, PARK7, PARP1, PCBP1, PCNA, PDCD4, PDIA3, PDIA6, PFDN2, PFN2, PGK1, PHB1, PHB2, PIAS1, PKM, PLXNB2, PML, POLB, POMP, POU2F1, PPFIA1, PPIA, PPM1B, PPP1CB, PPP1R12A, PPP1R12C, PPP1R15A, PPP1R7, PPP1R8, PPP2CA, PPP4C, PRDX1, PRDX2, PRDX3, PRDX4, PRDX6, PRKACA, PRKACB, PRKCI, PRKCSH, PRKDC, PRMT1, PRPF19, PRPF4, PRPF40A, PRPF6, PSMA1, PSMA2, PSMA3, PSMA4, PSMA5, PSMA6, PSMA7, PSMB1, PSMB2, PSMB3, PSMB6, PSMB7, PSMB8, PSMC1, PSMC2, PSMC3, PSMC4, PSMC5, PSMC6, PSMD1, PSMD10, PSMD12, PSMD13, PSMD14, PSMD2, PSMD3, PSMD4, PSMD5, PSMD6, PSMD7, PSMD8, PSMD9, PSME1, PSME3, PSME4, PSMG2, PTBP1, PTGDS, PTK2, PTMA, PUF60, RAB10, RAB11A, RAB11FIP2, RAB1A, RAB2A, RAB5A, RAB7A, RAB9A, RABAC1, RAD23B, RAF1, RB1, RBBP7, RBBP8, RBM10, RBM39, RBM41, RELA, RFC2, RFC4, RIF1, RMDN3, RNF187, RPA1, RPA2, RPL10A, RPL11, RPL12, RPL14, RPL18, RPL18A, RPL19, RPL21, RPL23, RPL24, RPL27, RPL3, RPL30, RPL31, RPL36, RPL37A, RPL5, RPL6, RPL8, RPLP0, RPLP2, RPN1, RPN2, RPS12, RPS14, RPS15, RPS15A, RPS16, RPS20, RPS23, RPS3, RPS3A, RPS4X, RPS5, RPS6, RPS7, RPS9, RPSA, RRS1, RSL1D1, RUSC2, RUVBL1, RXRA, S100A11, S100A16, SEL1L, SENP2, SENP3, SERPINA1, SERPINH1, SET, SETDB1, SF3A3, SF3B1, SF3B2, SF3B3, SF3B4, SF3B5, SF3B6, SFPQ, SGK1, SGTA, SH2D4A, SIN3B, SKP1, SLC12A2, SLC1A5, SLX4IP, SMAD2, SMAD7, SMARCA4, SMN1, SMURF1, SMURF2, SNCAIP, SNRNP200, SNRPB, SNRPC, SNRPD1, SNRPD2, SNRPD3, SNW1, SON, SP1, SP100, SPTBN1, SRRM2, SRSF1, SS18L1, ST13, STOML2, STRAP, STUB1, SUMO2, SUPT16H, SYVN1, SZRD1, TAF1A, TCP11L2, TDG, TFRC, THAP7, THOC6, TIMP2, TJP2, TMED10, TMED2, TMED4, TMED9, TMPO, TNC, TNFRSF1A, TOMM20, TOMM22, TP53, TP53BP2, TP63, TPI1, TRA2B, TRAF2, TRAIP, TRAP1, TRAPPC12, TRAPPC2L, TRAPPC3, TREX1, TRIM23, TRIM25, TRIM27, TRIM28, TRIM29, TRIM5, TRMT112, TSN, TUBA1A, TUBA1B, TUBA1C, TUBB, TUBB6, TUFM, TXN, TXNDC9, TXNIP, U2AF2, UBA1, UBB, UBC, UBE2C, UBE2D1, UBE2D2, UBE2D3, UBE2E1, UBE2E2, UBE2E3, UBE2G2, UBE2I, UBE2K, UBE2L3, UBE2N, UBE2W, UBE3A, UBE3C, UBQLN1, UBQLN2, UBQLN4, UCHL5, UFM1, UQCRB, UQCRFS1, UQCRH, URI1, USP7, UXT, VASP, VBP1, VCL, VCP, VDAC1, VDAC2, VIM, VMA22, WDR12, WWP1, XPO1, XRCC1, XRCC5, XRCC6, YAP1, YBX1, YWHAB, YWHAE, YWHAG, YWHAQ, YWHAZ, ZC3HAV1, ZMYM2, ZNF622

Column: 41598_2020_60127_MOESM2_ESM.xlsx-Supplementary_Table_S1-PRAD
Caption: Supplementary Information 2
Genes (55): AARSD1, ADRB2, AKAP9, CALM1, CCP110, CDK5RAP2, CEP170, CLIP1, CSNK2A1, CSNK2B, CTNNB1, CYLD, DAG1, DAPK1, DNAJA4, FKBP5, FKBP8, GAS2L1, H2AX, HSP90AB1, HSPA8, HTRA2, HYPK, IQGAP1, IRS4, KLHL21, MAP2, MAPRE1, MCCC2, MRPL10, MRPL28, MRPL41, MRPL42, MRPL50, MRPL9, NAV1, NCOA6, OFD1, PDLIM5, POU5F1, PRKAB2, PXN, RALA, SLC9A1, STARD13, STAU1, STOM, TLN1, TMED9, TRIM28, TUBA1A, UBE3A, VSTM2L, YWHAE, YWHAQ

Column: 41598_2020_60127_MOESM2_ESM.xlsx-Supplementary_Table_S1-Unnamed_57
Caption: Supplementary Information 2
Genes (45): AKAP9, AKT1, APC, AR, ARHGEF7, CALM1, CCM2, CDC5L, CLASP1, CREB3L1, DCTN1, DCTN2, DDX5, ECH1, FAP, GEM, HDAC6, KAT2B, KRAS, MACF1, MAPRE1, MAPRE3, MCCC1, MRPL13, MRPL3, MRPL41, MRPL44, MRPL55, MTUS2, NONO, PPP1R13L, PRKACA, PRKACB, PRKCB, RGS10, RRAD, SMURF1, SPTAN1, STAT3, TLN1, TMED10, TUBA1A, TUBB, TUBB4B, TUBB6

Column: 41598_2020_60127_MOESM2_ESM.xlsx-Supplementary_Table_S1-STAD
Caption: Supplementary Information 2
Genes (282): ABL1, ACVR1B, AHSA1, AIP, AIRE, AKT1, ANAPC5, ANXA5, ARAF, ARHGDIA, AURKB, BAD, BCAP31, BCAR1, BRAF, BRCA1, CANX, CCAR2, CCDC117, CCNA2, CDC25C, CDC37, CDC37L1, CDK16, CDK7, CDK9, CDKN2A, CDT1, CENPA, CGN, CHAF1A, CHORDC1, CHST15, CHUK, COL1A1, COL1A2, COPS5, CREBBP, CTCF, CTNNB1, CTSB, CYLD, DACT1, DDX1, DDX21, DHX9, DKC1, DLD, DNAJB11, DNAJB4, DOT1L, EEF1A1, EGLN1, EIF2AK2, EIF4B, EIF4G1, EIF5A, ELAVL1, ELF4, ENO1, EP300, EPB41L2, ERLEC1, ERLIN2, EZR, FAF1, FAM53C, FANCC, FANCD2, FANCL, FBXO6, FEN1, FKBP1A, FKBP4, FKBP5, FOXO3, FUS, G3BP1, GAPDH, GAPVD1, GAR1, GCH1, GDI1, GRB2, GSPT1, H2AC4, H2AX, H3C1, H3C14, H3C6, HDAC1, HDAC4, HDAC6, HDGF, HJURP, HMGA1, HMGA2, HMGN1, HNRNPA1, HNRNPC, HNRNPD, HNRNPDL, HNRNPH1, HNRNPK, HNRNPL, HNRNPM, HNRNPR, HNRNPU, HSP90AB1, HSP90B1, HSPA5, HSPD1, HUS1, HUWE1, ILF3, IRF1, IRS4, KCTD13, KHSRP, KIAA0930, KIF23, KPNA1, LARP7, LDHA, LIG4, LMAN1, MAP3K2, MAP3K5, MAPK7, MAPKAPK2, MARCKSL1, MARK2, MARK3, MATR3, MDM2, MDM4, MEPCE, METTL21A, MLLT3, MLXIP, MRPS7, MTOR, MUC1, NAF1, NAP1L4, NDRG1, NFX1, NOP56, NPM1, NPM3, NSUN2, OS9, PA2G4, PABPC1, PAIP1, PAIP2, PAN3, PARP1, PARPBP, PAXIP1, PCBP1, PCBP2, PCNA, PDHA1, PDIA3, PIDD1, PIK3R1, PKM, PMS2, POLA1, POLB, POLD1, POLD2, POLD3, POLH, PPIA, PPP5C, PRKACA, PRMT1, PSMA3, PSMD9, PTBP1, PTGES3, PTPN14, PTPN3, PTPN4, RAB1A, RAB7A, RAD18, RAD21, RAF1, RBM3, RBM8A, REM1, REV1, RFC1, RFC3, RFC5, RHOH, RMDN3, RNF115, RNF14, RNF8, RPL10, RPL10A, RPL23, RPL24, RPL8, RPLP0, RPN1, RPN2, RPS15A, RPS16, RPS21, RPS6KA1, RPS6KB2, RPSA, RRP1B, S100A10, SAMD4A, SAMD4B, SF3A2, SFPQ, SIK3, SIL1, SKP2, SMARCAD1, SMN1, SMN2, SNRPB, SNW1, SOD1, SP1, SRRM1, SRRM2, STAU1, STIP1, STK33, STUB1, SYNCRIP, TAP1, TARDBP, TDG, TFAP4, TMEM258, TNFAIP3, TNRC6A, TOB1, TOR1A, TP53, TRIM25, TRIM35, TRIM8, TSG101, TTC4, TUBA1A, TUBA1B, TUBA1C, TUBG1, TXN, UBL4A, UBQLN2, UBXN4, UCHL5, UPF1, USP1, USP10, USP50, USP8, VAPB, XRCC1, YAP1, YBX1, YWHAB, YWHAE, YWHAG, YWHAH, YWHAZ, YY1, ZFP36, ZNF326, ZNF668

Column: 41598_2020_60127_MOESM2_ESM.xlsx-Supplementary_Table_S1-Unnamed_64
Caption: Supplementary Information 2
Genes (216): ABL1, ADAR, AKAP13, AKAP8, AKT1, AMFR, ARAF, ARHGDIA, BAD, BRCA1, CACYBP, CANX, CCNB1, CCT2, CCT6A, CDC5L, CDK11B, CDK5, CDKN1A, CDKN2A, CHM, CLNS1A, COL1A1, CPSF6, CSNK2A1, CTNNB1, CTSB, DAP3, DCTN2, DDOST, DDX24, DDX3X, DDX5, DFFA, DHX30, DHX36, DNAJC10, DNM1L, EDC3, EEF1A1, EIF2AK3, EIF2S2, EIF3E, EIF5A, EMD, EP300, ERN1, EWSR1, FAM120A, FIP1L1, FKBP1A, FOXK1, FRMD6, FRYL, G3BP1, GADD45GIP1, GAPDH, GLMN, GNAI2, GRB2, GTPBP4, H2BC21, H3C1, H4C1, HDAC1, HDAC4, HDAC6, HDGF, HGH1, HNRNPA1, HNRNPA3, HNRNPH2, HNRNPU, HNRNPUL2, HSF1, HSP90AB1, HSP90B1, HSPA1A, HSPA5, IGF2BP2, ILF3, IRS2, JUP, KDELR1, KEAP1, KIF5B, KLC1, KLC4, LARP1, LDHA, LDHB, LIG1, LIMK1, LMNA, LRPPRC, MAP2K2, MAP4, MAPK1, MARK3, MCM5, MDM2, MLH1, MPRIP, MRPL1, MRPL15, MRPL3, MRPL37, MRPL44, MRPS22, MRPS23, MRPS27, MRPS35, MRPS9, MSH6, MTOR, MYBBP1A, NCBP1, NCKAP1, NGRN, NHERF1, NONO, NOP10, NPM1, OSBPL3, P4HB, PABPC1, PABPC4, PAK4, PARP1, PAWR, PCBP1, PCNA, PDGFB, PDIA3, PKM, PLCG1, PML, PPIA, PRKCI, PRKDC, PRMT5, PRPF19, PSMC4, PTCD1, PTCD3, RAB11A, RAB2A, RAB5A, RAB5B, RAB7A, RACGAP1, RAF1, RALY, RB1, RBBP8, RBM14, RBMX, RELA, RFC2, RFC4, RHEB, RPA1, RPL24, RPL3, RPL5, RPL9, RPLP0, RPN2, RPS21, RPS25, RPS28, RPS3, RPS3A, RPS4X, RPS5, RPS6, RPTOR, RSL1D1, SAFB, SERPINB5, SNRNP200, SNRPB, SNRPD3, SOD1, SQSTM1, SRRM2, SRSF1, STAT3, STIP1, STUB1, SUGP2, TGFBR1, TJP2, TOMM34, TP53, TPI1, TRA2B, TRAIP, TRIM32, TSC1, TUBA1A, TUBA1B, TUBB, U2AF2, UBQLN4, USP8, VCP, XPO1, XRN2, YBX1, YWHAB, YWHAE, YWHAG, YWHAQ, YWHAZ, ZFR
